Paper: PMC7458440
Source: Rummagene, which extracts columns of genes from supplementary tables. Genes are given as human symbols even where the study used another organism, and not in the table's order.

Column: aba1862_Table_S1.xlsx-H_-_sig_associations_crispr_-_C-gene
Caption: aba1862_Table_S1.xlsx
Genes (173): KANSL1 USP7 MTX2 INTS6 MCL1 NASP NDUFA11 FANCL STAMBP UBE2H DAP DNAJC11 METTL14 RBM28 EXOC3 NAMPT CPSF6 ADRM1 NDUFS1 FAAP24 ZMAT5 PPIL1 TAF6L FNTB ZNF407 FOXM1 SOX17 SPDEF FASN SCAP LSM11 HNF1A NMT1 LSM10 FOXA1 HIRA IMMT POP1 NDC1 PRP4K BANP TRAPPC1 GTF3C1 PRDX3 MRPL17 GEMIN4 HNRNPA2B1 TPTE2 TTF1 SYF2 KMT2D SMARCE1 SDHC PTP4A1 SMARCB1 GATA3 BAK1 WAC AVPR1A BAZ1B PPAT UTP18 MDM2 ERBB2 PTPA FZD5 WDR26 LRR1 TRAF2 MVK USP37 LEMD2 GGPS1 ERBB3 LPAR1 GRWD1 MRPL38 MDM4 STX5 FANCI E2F3 MED19 SLC25A3 CDAN1 NDOR1 TRNAU1AP TTI1 CDIN1 ADAR MRPL43 WDR74 LENG1 PELO SOD1 SEC61B NRAS MRE11 PNN SLC25A40 DDX1 RPP25L TMX2 ASCC3 ERGIC2 PPP2R2A FNTA OLA1 CCDC12 DHX35 VPS4A NOC2L USP1 UBC ARGLU1 UBE2G2 EXTL3 KIF14 ADSS2 KRAS TIMM17A E2F1 RANBP1 CIAO2A DNAJA1 PELP1 RRAGA PDAP1 LGALS9C TUBB4B DDX6 FAM91A1 FUBP1 NDUFB4 SKP1 FPGS SLC7A5 BRD4 CHMP5 USP18 CFLAR PMF1 WDR73 METTL17 CEP350 PRKRA ACO2 SRRM1 WRN IDH3A DCLRE1B IPO7 VDAC1 VPS37A EXOC1 SBNO1 EIF3J NFYA RRAGC PIK3CA CYB5R4 PUM3 RANBP9 PTMA UAP1 BMI1 EFR3A CHD4 C9orf78 RPF1 NOPCHAP1 TPT1 SOD2 TAF1D
